Gene lists read by software from the paper's tables and supplementary files (Rummagene). Names were converted to human gene symbols, whatever the organism studied; row order is not kept.

Genes (6): MT1B GAPDH MT1H SPINK1 MT1G MT1E
Column: oncsis201523x1.docx-0-Genes
Caption: Click here for additional data file

Paper: PMC4632074
